Source: Rummagene, which extracts columns of genes from supplementary tables. Genes are given as human symbols even where the study used another organism, and not in the table's order.

Genes (53): EXOC6, TBC1D13, TDO2, SLC7A9, SLC6A13, ARL15, ACSM2A, UBE2Q2, PIP5K1B, KDM5A, TGFBR3, FTO, CASP9, TSPAN9, SH2B3, KCNQ1, SLC47A1, COXFA4L3, UMOD, CCDC158, INO80, IZUMO1, CPS1, AFG2B, RERG, CACNA1S, DCDC1, MANBA, SLC34A1, PDILT, PRKAG2, WNT7A, FBXL20, ZPR1, ACVR2A, SLC60A2, WDR72, A1CF, PHTF2, DGKB, GREB1, SLC22A2, EDIL3, R3HDM2, SHROOM3, ALMS1, GCKR, NSD1, SLC7A5, P3H2, TFDP2, BCAS3, ERGIC1
Column: 41598_2020_69559_MOESM2_ESM.xlsx-STable_3-Unnamed_6; 41598_2020_69559_MOESM2_ESM.xlsx-STable_5-Unnamed_6
Caption: pathway (i.e. tryptophan and its down-stream products) and kidney function and disease (Supplementary Table **1**)  Supplementary file 2

Paper: PMC7391729
